Paper: PMC13804508
Gene lists read by software from the paper's tables and supplementary files (Rummagene). Names were converted to human gene symbols, whatever the organism studied; row order is not kept.

Column: v1.xml-Table_A1-Group; v1.xml-Table_2-Group; v1.xml-Table_3-Group; v1.xml-Table_4-Group; v1.xml-Table_5-Group; and 3 more
Genes (5): BAG6, CLIC1, PRB3, C6orf47, GPANK1
